Gene lists read by software from the paper's tables and supplementary files (Rummagene). Names were converted to human gene symbols, whatever the organism studied; row order is not kept.

Genes (414): UFSP1 HOXA3 DOK3 ABI2 ANKRD9 CPEB4 COL4A1 NOA1 HIVEP1 FBN1 BCL6 AGPAT4 DTNA GBP3 KALRN LIG3 CAMTA1 SETD6 UBE2Z MARCHF10 GGCX KCNH2 ETV1 GOT2 ARHGAP42 PTPN3 SEMA5B SLC25A27 TNS1 TGFBR3 NCOA6 MYH7B ESR1 RGL1 ATG7 TRPM7 MTARC1 KIAA1755 SLC35F1 PROCR CFAP43 PLCG1 BACE1 PIGR HDAC9 BABAM2 GGT7 N4BP2L2 DNAH2 C1S IGF2BP1 ANKRD13B ABCE1 LEKR1 BLTP3A TEK CLCN6 NUGGC IP6K1 ILRUN ZDHHC2 CPNE8 KCNE1 ZDHHC22 DENND1B CD93 RARS2 SLC44A2 APOA5 TSPAN15 ACYP2 SLC39A8 SMARCA4 LRRC7 NLRP3 MEIS1 DLEC1 C1GALT1 OR52N2 VPS11 ADAMTSL1 COLGALT2 CHD9 DGLUCY GLCCI1 TJAP1 TCF7L1 FNDC1 CLDN14 PSD3 GSS NUCKS1 DNAAF2 INPP5D SLC2A12 NUCLEOLIN SLC17A1 PKD1L2 ASAH1 CAPZA1 AGL NRXN3 ATF3 SH2B3 TTLL5 CUX2 GRIK1 CDKN2C CD46 DENND4C FBF1 FDFT1 STARD13 RHOA MFSD2A BRCA2 KLHL38 TP53BP1 EPB41L4A ANXA4 GPA33 SYNE2 VAT1 STMN1 LRRC63 EPB41L2 CACNB2 ZNF71 HHAT MACF1 ATP1B1 PNO1 PPP4R2 FAM89A TMEM44 NAAA GFY DDAH1 IL33R OR6N1 ATP2B1 FEM1C PHACTR1 PDGFRL DNAH6 SMAD9 RSPH6A RASIP1 FGD5 CANX CAPN11 FCAMR SRFBP1 TM4SF4 FN1 DNAJC13 TMEM163 ARL9 IL6R SUSD2 TDRKH CAPN9 GNA15 RARB NSRP1 ARHGAP24 FAR2 SELP YPEL2 SIPA1L1 WBP1L INHBC SLC12A9 DCP1A LNX1 CAV1 PDLIM5 NAV2 ULK4 MECOM TGFB2 CREBBP PLPP3 DPYSL5 NPC1 TSHZ2 ZNF638 NAT2 STN1 IGF2R KDM4A SLC9A4 KNG1 FRK TKT ZCCHC8 MYL12A DYNC1I1 FAM13A ARMH3 TMEM258 ZFPM2 R3HDM2 AGT SEMA5A RARG ABCG2 CASQ2 MTHFR SH2D1B SPEG SMG6 BTD ADCY9 SPPL2A SYT9 ELL LMOD1 SLC39A14 NSMCE1 MIA3 FABP7 CNNM2 RNF19A KCNAB1 AKT3 RAD50 GDPD5 PARK7 PLEKHA7 P2RX3 DPYD PPFIA4 FMN2 MAP3K7CL PLEKHG1 PLCE1 HAO1 DOCK5 ACHE NOX4 MYH6 RNF220 MAST4 OSBPL3 ACAD10 CSMD2 CNPY4 GPRIN3 YTHDF3 TLR10 ZFHX3 GRHL1 MEF2D CPNE5 GSN MRPL37 ZNF318 FLI1 CABLES2 TMC7 GCKR UBR3 MGST1 PAQR8 ABI3BP CBX7 FRMD4B ABCC10 IL1R1 GBF1 LHFPL2 MEPE TRIM5 CFDP1 JMJD1C ADRA1D SSBP3 MXD1 VLDLR FHAD1 KCNK5 BMPR1B ABCA1 F5 UBAC2 ABL1 SHROOM3 ST3GAL4 WWP2 NUB1 SCN2B NYNRIN ANGPTL4 ZNF618 FLT1 HNF1A PGPEP1 CYP17A1 LDAH CDH4 SLC22A1 BCAS3 CORO6 ARPC1A CHRNB4 HTRA1 ALPK3 SMAP2 CCDC97 GIGYF2 CNOT1 BCL7A PLAT CAND2 ARHGEF12 CEP85L NFIB SH3PXD2A PLEKHH2 FES AGXT2 VWDE PINX1 ACTN4 PDE11A L3MBTL4 GRIA1 SHBG FRY ELP6 EHBP1L1 SFRP2 NEK11 EGFLAM POLB SLC22A3 DNM2 P4HA2 MCC ZPR1 PRDM16 DCLK2 KCNQ3 BMP1 POU2F1 SPAAR WIPF1 MAPK14 SEMA6D MYL2 FOXP1 LY96 BCL2 ARHGEF3 ST3GAL3 ROS1 HNF4A GOT1 PLEC WWTR1 POFUT2 DHX58 PRICKLE2 CSNK1G3 C5 FRMD5 FKBP5 DNAJC5B PKD1L3 SERPINE2 KAT2A GALNT2 ANK3 SLC4A4 SRL PRKCE TCF21 CELSR2 HMOX1 CDH13 NAP1L1 MSI2 PRRX1 SLC30A3 GSKIP TGFBI CST3 TTC39B NTM DAB2IP COG5 CMTM7 PRKCH MUTYH SMAD3 IL18RAP NRG1 TSLIG3A PLA2G7 CSNK1G2 RCOR2 ABCB5 STXBP5 MYO9B PCSK9 OSBPL10 SMARCD3 KCNN3 BOLL MITF UTRN DLGAP1 MIX23
Column: hcg-12-e002353-s010.xlsx-Merged-Nearest_reported_Gene

Genes (1397): TIMELESS CLDN19 KCNE1 ZNF691 CLEC5A PDGFRA EBF2 ZNF260 LARP7 RASGRP3 CELF2 TAAR6 GRM4 ANXA5 RND3 MAP2 LNPEP RABGAP1L PAN2 DHX58 RBIS TMEM71 EXO5 PRR5 MAP3K7CL NUP133 CCDC30 PTPRN KCTD1 C1QTNF5 MPDZ RNPEP LSG1 ACTA1 CSNK1A1L NUGGC KRT26 ARHGAP6 AFG2B ANO6 ELOVL1 HAX1 RXRA KRT19 STON1-GTF2A1L SLC27A3 NCOA7 RD3 ANAPC1 MRPL24 PNPLA1 ADCY8 MASP1 METTL13 FGD4 ACKR5 CCNB1IP1 NPC1L1 ZFP69 ARMC2 MUTYH UTRN KAZN DYRK3 MPL QRFP GNG4 MIX23 BTLA SRA1 DDX19A BBS10 PDE4B KLHL38 C22orf31 PRSS37 PCDHGA11 EMC2 HMGCLL1 TMEM225 SNX7 TLR5 FBXO43 DDHD2 KDM4A ART3 SLC6A9 KATNBL1 PAQR8 DKK4 LTBP1 SPARCL1 RNF175 NDUFA5 ANKRD34A GCM1 PLAT ADGRL2 PROK2 IL12A HIRIP3 TADA1 ABCA12 RASSF8 SCGB1D1 CAST ADGRF1 TTC39C SPZ1 FGF1 ABRA TMCO6 SPINK14 FAM241A FIP1L1 PRICKLE4 KLHL20 CHSY3 HOMEZ HSPBAP1 SPRR2B CEMIP UBASH3B GUCA2B AGPAT4 SULF2 CD86 UTP25 CLSTN2 GJD3 CPA4 MTMR2 TUFT1 FOXP2 YAE1 KLHL31 FABP5 COL6A5 REG3G CSPP1 DAPL1 CNP ENPP3 CFAP65 CD2AP SCP2 BOLA1 SOX5 ISLR2 GCSAM MAP1LC3C SLAMF9 PI15 GPR149 TREM1 TAF12 CHIT1 CA13 SMAD3 ZNF385B RPS6KA2 TCHHL1 HOXD9 SLC25A36 PCLAF THSD4 CCR9 TAF13 CHI3L1 GLUL DLG2 SLC24A2 CCDC152 TAAR9 TMEM260 CEBPE ZBTB41 RCC2 VPS45 CCNL1 YBX1 HOXB8 PGCKA1 MTUS1 ZFP69B FBXO5 HAPLN2 LHX9 SPMIP6 TNFRSF21 CCDC102B NAT1 PPP2R2C DPP10 TMEM242 ADORA3 CECR2 PCDHB4 MAST4 KRT13 ARL4D RSPO3 RLF ZNF585B TUSC2 SLMAP IKBKB PDE4DIP HEPACAM HPDL RIIAD1 CTPS1 PDRG1 PRKACB CMTR1 EMP1 HIVEP2 TCN1 USF1 SACS KRT9 RCOR3 HDDC2 R3HDM2 RHAG SGPP1 KCNJ15 COXFA4L2 POLQ RBBP5 SIDT1 DCAF4 TMEM200A APOBEC4 GTF3C6 PLCH1 TIGIT SOD3 ROBO4 CRABP2 CAP1 GHR FGF14 CNR2 NDST3 CLEC3B CRIP3 POSTN GSTA3 GPR52 CDC20 ZNF202 TGFB3 RPS27 ASTN1 PLEKHA5 C1orf105 UPP2 GIMAP7 CFAP45 TRIQK DNAJC5B ZNF880 PITHD1 GIMAP4 ATP2B1 CAPN8 CATSPERB ST6GALNAC5 NHEJ1 CAPRIN2 KLHL5 CCR6 MEPE GAS2 ERMP1 NRCAM LAMB3 COLGALT2 HCRTR2 COL11A1 GPR176 SMUG1 EPHB6 MAML3 DEFB134 MS4A13 KCNA2 PACSIN2 SCN2B UACA NUDT6 RSPH4A LTA4H IKZF3 MIA3 SVBP HIVEP3 CLIC5 PDE3A LCE3B NRG1 MAPK13 SHTN1 RIMS3 KRT12 FYN RAB9B STMN2 SLA SCRT1 PLEKHA6 NAA11 RPS12 PPT1 MDGA2 SLC22A2 GLIS3 SDK1 ADGRF4 KRT79 CBL EIF3E C5orf34 ACTN2 TMEM196 NREP RNF122 TNIP3 MAP3K7 EGLN1 AHCYL2 NPBWR1 BLK NDUFAF6 KCNIP4 CA2 RAB13 ZNF852 EVX1 KLHL32 S100A5 HSD17B6 CCN6 SUPT3H ARFGEF2 DLC1 ZBTB40 FNDC1 CHCHD3 ZNRF3 SMIM35 HJV RSPO1 COL9A1 CYB5R4 PCDHA3 FKBP5 ZNF35 PENK FCRL3 BLTP1 CTSK PTH2R PAPSS2 ARFGEF3 SCN3B PTPRE DNAJB2 TSEN15 SPATA13 SIM1 SDAD1 PDE7A IKZF1 IPO13 IRF2BP2 TRAM1L1 ZC3HC1 SLC8A1 KCNAB1 PON3 PRDM5 NFE2 POGK SRSF12 PIK3CA CST9 MGAM DENND2A ALDH9A1 RPUSD4 DUSP4 SV2A ATP5MC3 AXDND1 MCTP2 ACTBL2 TAAR2 CARD14 VNN2 ETFBKMT B4GALT2 GADL1 FCRL2 RCAN3 OC90 GJA10 SRGAP1 LEMD2 TBC1D14 RIGI SPRR3 CENPW KRT36 ANGPT1 DOCK5 DEF6 LCE1A UGT2A2 NHLH2 C2CD2L RNF43 NR3C1 AKIRIN2 EMCN TBPL1 NLRP8 DNAI7 FMO3 MMADHC METTL9 GRAMD1B NFYC FABP12 MRPL47 RCL1 CASD1 UFC1 SGK3 RSAD1 PPP2R5E TSC22D1 RALGPS1 UPK1B PCDH1 DLG1 TFAP2E PCDHGB7 EMC7 ARPP21 F5 CFAP251 ILRUN DDX6 TRAF5 MTR TTC27 TMEM63A TTBK1 KANK1 DDX20 FANCL OXR1 GPA33 GLB1L PTPRF LRRC69 ANKRD46 PCDHA7 TMCC1 LAX1 AK9 SCGB1D4 GPR84 CENPL CD55 SYK DCBLD2 GOLT1A FREM1 NPL SMG6 PARVB ABLIM3 MICAL3 VRK2 TMEM87B RNF217 TEAD3 SCAI MAP4K2 KIAA0408 TAAR8 MFAP3L KRT222 NDUFB6 CAMK1G ACTL6A SLC26A8 ABCD3 RASAL2 SHF SMCO3 MAK16 QRFPR LRRC4C IGSF10 MANF RNASE10 TXNIP TGIF1 MYOG ZNF318 PLPP3 SCMH1 RGMA RIMS1 CLPS SWT1 MEF2D RNF220 TNN NPDC1 CDH17 MRPS28 PDIA6 KRT74 SEC62 PLCB4 TREH CTNNA2 DNAJC6 TESPA1 ADH5 CXCR5 C1orf162 C6orf58 DENND4B LRRTM1 QPCT EMC4 SRP9 LAMA3 SEC22B COX20 SAXO6 YTHDF3 IPCEF1 PHC3 SNRK MCTP1 RASGRF1 C3orf38 CD58 CD300C C4orf51 MCM3 IFT43 PDF SYT16 DUSP10 BCAR3 HINT3 TPD52L1 PRDM13 PEX5L ITGB7 CFAP276 TP63 NKAIN2 CCR2 TMEM45A PREP DCTN6 GORAB FOXJ3 PCDHB7 SLC14A2 GAB2 HSD11B1 MYCBP FCRL6 PAQR3 NELL2 ENOX1 LAMC3 DCP2 KTI12 RMDN1 SPECC1L HOXD13 SORBS3 SAMD13 VTA1 ASTN2 PGLYRP3 UNC93A CST9L PCDHGB6 CCDC196 PCDHGA4 PCDHB12 ATP6V0D2 LINGO1 GATM CELF6 TAF11 PRR9 DAP DEFB110 HS6ST3 KIFAP3 MARCHF4 LIX1L USP24 TOR2A ARL13B HOXA4 TREML1 RHOJ AHSG TMEM218 SLC41A1 MECOM PPFIA2 PBXIP1 IBTK S100A2 TEDDM1 SSH2 PSD3 ADAMTS20 MLN TFDP2 PTK2B ACOD1 NR1I3 ERMAP BMP8B IL20 PEAR1 CDIN1 MRTFA DAAM2 CDC73 IYD MND1 SORT1 TAS2R3 LCE2A LCE6A NME8 RNASEL CD200 PLK2 PDGFC MTARC2 TNFSF11 NEK1 KCNJ16 IFNW1 DRC8 ANK2 ARHGAP32 ZBTB20 TSTD1 KCNMB3 CEACAM1 KCNJ8 CDC42EP3 SPAG1 TCIM DENND11 OSBPL6 SAMM50 C1orf115 ARG1 PRUNE1 SULT1C2 CACNB2 TAB2 ZMAT3 DPY19L4 HNRNPU GOPC ACO1 PPOX UBASH3A TEX35 AP5M1 GGH THEMIS TACC1 ANXA1 RPL10A ME3 MRPS14 SLC4A10 PPP1R14C EFR3A ERO1B GLRX TMEM14A CTSS SLCO1C1 USP21 CHI3L2 TFG SLC2A12 PPFIA4 AIM2 SFT2D1 DOP1A TEX15 MYCL HSD3B2 C3orf49 XXYLT1 SPINT3 PINX1 TTC29 CR2 CER1 MTHFD1 FMN1 GOLGA7 C1orf50 TRAM2 FCRLA TTC14 G6PC2 SETMAR ZUP1 WDR38 BCKDHB INTS8 DEFB125 OSBP2 URAD EFHC1 LYRM7 MAPKAPK2 ANO4 SMIM18 RPL27 CCDC33 PCDHB1 NMNAT3 DSE CPNE3 ADGRF5 DCHS2 DISP1 S100A12 PRSS23 CDC40 FMO4 UBE2V2 SMAP2 GJA1 PHLDB2 GCLC CEP85 SLFNL1 SUB1 ESR1 IQCH STARD13 SHC3 CD1D PITPNB STRA6 NFIB AVPR1B HOXD12 KICS2 GSTA4 OPRM1 EPHA3 MEP1A ZBTB39 NR6A1 CRNN CRBN PPIH WWP2 CD207 GAS7 RUNX2 ZKSCAN7 GLIPR1 CCER1 DHX8 MS4A2 MRAP2 BNIPL TRAK1 CMC1 DMD SACM1L CCDC163 SORBS2 GABRR2 GIMAP8 PCDHA6 TNP1 CFAP126 EFNA4 PCDHB3 RPLP1 BDNF CD226 MVP HTR1E ALDH8A1 SLAMF7 ECT2L SEMA5B SPINT4 RNGTT KIAA0319L NAP1L1 SLC22A16 RFC4 FXR1 NAT2 DSG1 KPLCE MEIS2 CDC14A PYGO2 BCL6 IL19 ARAP2 ELMO1 NAA30 ARAP3 CHRNA1 NOL6 GDAP1 RCC1 ANAPC4 LCE1C NKX2-6 CSTL1 HOXC4 PKIB COG8 PDGFRL TBC1D23 GPATCH4 AGL MED6 SNX10 OPTC PDK2 SPDL1 KCNE4 TMEM139 KCNQ4 NDUFS2 BDH2 CHN1 ERGIC2 ZDHHC21 SPATA9 ZNF695 CACNA1E MAP10 LYSMD4 RRP15 DIRAS2 MS4A8 CALD1 PPP3CC FCRL4 IL9 ACACA CPLANE1 MUCL1 AMHR2 TBC1D31 HPCAL4 ADH7 B3GAT2 PCDHGB4 ZMPSTE24 GALNT2 PPP2R3A HOXB9 KIAA1217 EBAG9 SPRR2G HYAL2 EDARADD FCAMR PCDHA1 PCDHB14 MAP3K9 AFAP1L1 AHCYL1 UBE3D TRAPPC3L DLK2 FSAF1 CMSS1 DRD3 CD200R1 RNASE11 SPTY2D1 BMP5 LRRC14 MYL7 FGGY SF3B5 TGFB2 FOXN3 SEPTIN9 CHN2 COX16 AAAS EPHA6 CDR2 DYNC1I1 HOXA3 NHSL1 PCDHGB3 FOXO6 PCDHGA3 COLEC10 NVL CEP162 LELP1 RORC DPAGT1 PUM3 DTNA SNAI2 POLR1F IL26 AKAP13 FRK GRK1 C4BPB GPR142 DNAAF11 AP1AR PPIB SLC71A1 SPAG17 AP1S3 PCDHB10 PROS1 MED28 ATP6V1D PCDHB15 TTF2 PSME3 KRT23 PSMA5 IFIH1 FMO1 TMCO2 RAB3GAP2 MYLK2 FIGLA ABL2 RNF224 SNAPIN RASGRP1 PPIE AMTN ZPBP TRIB1 FBXO28 MOCS1 PUS3 MAD2L1 SIPA1L2 CA1 HRNR PCDHGA9 KRR1 CBX5 CDH18 SPINK9 HYI ZDHHC14 PDE1A CLINT1 COL6A6 PTPRR TRAF3IP3 TECTA RGL1 PSMB4 GLIPR1L1 MRPL44 EDN2 BATF2 GPR37L1 IPO8 CCN2 KRT33A EIF1 TMPRSS4 MLIP OLFM3 ANKS1B RPTN TTC23 GRB10 ANGPTL2 SPG11 NUDCD3 PSKH2 TAS2R41 ANTXR2 FANCE ASF1A MFSD2A TRPM3 ICE1 SPINK6 ENAH IVL RARB PATE3 SYT2 PTPRB SENP7 ASB15 TRMT11 AGK RAB37 TRPC3 C1orf21 BICRAL PI4KB FCRLB EBLN2 GUCA2A CIMAP3 C1orf216 TBCC NRF1 UBE4A TMEM81 RUNX1T1 TULP1 IL34 C1orf53 TSPEAR PGK2 LYZL1 KRT27 TG EXOSC2 HEYL IL7 LDLRAD4 NUP107 NT5C1A COBL TBX15 HOXA2 POGZ TRIT1 EPB41L2 GIMAP5 NDST1 LCE3A USP13 PTX3 PCDHGA2 PROK1 PPARD PMEPA1 DUSP23 TENT4A LEKR1 PHLDA1 UQCC2 CIC KCNH1 IL10 GIMAP2 CD1C BARX2 ESRRG CCR5 OPCML ANKRD60 GFUS POU2F1 FAR2 CD300E ZBTB10 RIMOC1 G0S2 PCDHGA5 B3GALNT2 ZMYND12 CLCN3 DLX5 MRPS30 SCHIP1 CDON REN TPM3 KRT72 CILK1 USH2A FMOD UNC5CL STX7 DSG3 MKS1 TAS2R40 PRICKLE1 FBXO32 KLHDC10 STIL ARTN MCC CCDC80 RNASE9 FNDC3A LGR6 S100A11 LPP EIF2B3 RGS13 PCDH9 TNFRSF11B LYZL2 BCL7A ARHGEF3 MAP7 TJAP1 TAAR1 RXRG BHLHE22 SSR3 ASPH HEATR1 FOXP1 NAV2 RGS16 ZNF76 OVCH1 ADD2 STPG2 SAAL1 SPTBN1 NCF2 TSG101 SPRY4 LECT2 AZIN1 VGLL4 CD247 KIF13B IFI16 NOL4 GCG FSTL1 SULT1C4 TMEM144 INHBE EVX2 BEST4 TSPAN8 AIDA PCDHB2 GEM KIF5C TPBG WWP1 KCNQ3 AP3M2 KMO DISC1 FRMD6 REP15 FGF13 WWC1 EPS8L3 ISG20L2 SLC35A3 RANBP6 RBM43 C1orf198 TPD52 PCDHGA7 KCNA10 ABCC12 DNPH1 ABLIM2 PNOC AIPL1 RGS20 NTPCR SLC46A3 PCDHA11 CDC42EP4 GNAL SLC6A17 COL9A2 PDE4D PNLDC1 SLC35B4 NDUFAF4 TRIM69 JAK2 SHARPIN IGF2R PLEKHF2 GSG1 KCTD12 DNAJA2 SLC35E3 ADCK2 DESI2 POU1F1 MRPS33 GRIK4 ADAT2 RUSC2 PCDHGB1 SLC22A15 BMP2K SETBP1 RAPGEF4 THBS1 PRDM1 NUS1 RERE SLC7A8 IGSF9 GLO1 CCDC149 BZW1 PCDHA12 CAPSL KCNJ9 CD52 KLHL33 RSRC1 CYTH1 TRIB2 ZNF684 EXTL2 TDRKH UROD KLF14 MITF UFM1 POLR1A MCMDC2 POLR2K ERAP1 TOMM40L UGT3A1 TFB1M GMPS TMPRSS3 CRTAM TMCC2 ECHDC1 AADAT EDEM3 TCF4 RP1L1 BACH1 SKAP2 DEFB132 COG2 ZNF654 PLEKHA2 ATP6V1C1 MXD1 GPATCH2 ESR2 SH3GL2 CCDC28A DCPS AMIGO2 SUCO DENND1B KRT28 CCR7 C1orf210 CITED4 TLCD5 ST6GALNAC4 PGM3 TC2N CAPN9 HHAT TOR3A AGXT2 TSPYL4 NFASC TSNAX TNFAIP8L2-SCNM1 RGS3 SLC15A2 CNTN4 CD74 MAPKAPK3 CD5L RCAN2 DCAF16 DMRTA1 CCDC39 HECW2 ELF3 POU2F2 NPC1 RGS8 TAS2R38 PTPN5 ABCB5 DMP1 LDAF1 LY96 FTO PKHD1 APOBEC2 MARCHF6 USP49 TBC1D1 HOXD3 EOMES MYLK SMLR1 SLC26A7 TMOD4 SAXO1 HAO1 MGAT5 RGSL1 NGDN AOX1 B4GALT3 PPP1R3E FCGR2A SH2D6 FRMD3 CCDC82 NTNG1 ARID5B PABPC4 RCAN1 ITLN2 GUCA1A ELOVL4 SLC9A4 TRIM2 TMEM31 CCL19 CCND3 AGPS SLC9A2 RPL22L1 SPP1 TAAR5 SLC8A3 PIP4P1 TCEA1 MED8 MNDA PRDM8 SAMD3 GFRAL TAX1BP1 CACYBP TTI2 DEFB135 NLRP1 PPP2R5A GOLGB1 ENPP2 ABCC9 BANK1 ASAH1 SCOC COL8A1 SYBU MAT2A CCR1 ADAMTSL1 SST PDZRN3 RAB3IP
Column: hcg-12-e002353-s006.xlsx-mTHP-1-LPS_Prom-Prom_Prom-GWAS-RefSeq_Name; hcg-12-e002353-s006.xlsx-mTHP-1-LPS_Prom-Prom_Prom-GWAS-RefSeq_Name_1

Genes (1190): FGF9 PKD1L1 FJX1 TBX15 TMEM100 NAPSA ROBO4 KCNIP4 RIMS1 INSC S100A11 PPIE GAB2 FREM1 C1QTNF5 CLIC5 GPR52 SRSF12 RGS8 ESR2 NHLH1 RPL22L1 FOXJ3 SLC46A3 GAS7 PLD5 TPD52L3 HSPA5 AFG2B CEP85L TAS2R40 PPP2R2C COL6A6 NAMPT FSTL5 EFCAB5 DPAGT1 SOX5 IL26 DISC1 LAMC1 PEX5L CA2 MTCL3 UBLCP1 HRNR CLPS ADAT2 SAXO1 MITF PCDHB3 EHMT1 PCDHB10 CPB2 FGD4 PCDHB2 CCNB1IP1 PHACTR3 CALD1 AGT EPGN ENPP4 ACTBL2 PRDM1 SPAG1 DSE BICRAL OPRM1 RLF LARP7 TTC39A ALDH1A2 NCF2 CAPN8 CACYBP EXTL2 MOB3B PGLYRP3 LAMA3 MAB21L1 EIF3E CALCRL IKBKB MAP2 ABCB11 TTF2 FRMD6 ADH5 NPTN DPY19L4 PDE4D ALDH4A1 STK3 TRAF5 CROT TTC23L TMEM196 FGR CHD1 TGFBR3 AHCYL2 CTSK SULF2 GNL2 TRIM14 LEMD1 C1QTNF7 CAMK1G ACMSD MEF2D SHC3 MYOZ2 PGM1 JAML TMEM200A PYHIN1 RIT2 VRK2 KDM4A PBK CLASP2 PDE7A DEFA4 MRTFA PITPNC1 NAV2 ELMO1 SIAH1 BCAR3 GIMD1 BBS10 YAE1 TM2D1 SP110 CUEDC1 ELF1 MS4A1 TCP11 TCHHL1 APOL3 ACSBG1 UMODL1 ZDHHC1 ADH7 KANK1 FCGR2A HNRNPC IFNGR1 LYVE1 KIF3C TNP1 FBXW11 KCNA3 ZNF397 MEIS2 GTF2F2 ST8SIA1 SGK1 HPCAL4 CD226 AQP9 RNF157 BLZF1 CRYBB2 MTTP CCKAR TOMM6 DENND1B GALNT9 LMO1 ARHGAP32 PRKACB ALS2 NICOL1 CASP5 FSBP TCF4 GRAMD1B GPR176 QTMAN FBF1 PTPRK AIDA EDN1 TRPS1 NPY2R CCDC163 DLK2 ECE1 CHRNA1 RXRG ERAP2 MAST4 FCRL6 GATAD2A CPED1 MUCL1 BTBD9 NDUFA5 SKAP2 ATP6V1G3 USP7 COP1 MYL7 OLFM3 FMOD SPTA1 RSPO1 RAB37 CENPL BRIP1 EIF2AK3 CCDC30 HINT3 MYLK TDRKH SLC2A11 PCDHB12 MND1 NCOA7 DMD SHPRH HOXD13 CMSS1 LNX1 RAB29 RPS6KA2 SLC22A10 LRRC17 POTEA SRP9 SPINK9 LYRM7 AAAS NTS NAP1L1 TAS2R41 PPP1R12B PC ANKRD42 DPYSL3 TAAR2 BMPR1B LECT2 BET1 FOXN2 RAPGEF4 LNPEP SLC25A25 ZNF608 GPR83 CCDC33 APELA TMCO2 MS4A8 ZMPSTE24 HEPACAM NUDT4 RRM2 CYP8B1 KAZN ANO4 CXCR6 PDSS2 PKIB SPINK14 ARHGEF12 PPFIA4 GSTA4 SEC24D RD3 LRRC39 PRSS37 CFAP276 DPP10 MRPL39 COG8 GNRH1 CD5L ITPKB LELP1 TARP P2RY14 CD2 SPP1 RP1L1 RGS20 BLID USP50 ETFBKMT CARD14 SMCO2 WNT5A AADAT HPX IL20 SPRR2D GPR119 NFIB MARCKS CORO2B RHBDL2 MYH3 TCIM PNOC UNC5CL C1orf105 UACA GHR PACSIN2 NDST4 ETV1 TMEM154 SLC2A12 TP53I3 DSG4 NUP107 ADAM18 ABI3BP RXFP2 MMADHC UTRN STX11 TAS2R38 KCNMB2 SV2A RXFP4 WFIKKN2 TNNC2 ELF3 CACNA1E CSF1R HOXD3 KCNK2 SIGLECL1 NDUFAF6 C5 KCNA10 NGDN SCGB1D1 CPA6 NCOR2 PPFIBP2 CCR2 RABIF SLC18A1 SNX18 PPP2R5E CCDC182 ERAP1 BATF PDE3A F13B FGF13 SYNPO2 GINS3 MMRN1 AHCYL1 TMCC2 THSD7A BCAS3 ARHGAP24 TPRG1 RASGRF1 NPY1R RARA PCDHB7 TMPRSS13 TAS2R3 CRHR2 HOXA2 SORL1 DKK2 HBEGF ZNF648 TNFRSF17 KRT12 C5orf58 SORBS2 ATG5 OLFML3 GP2 CCL17 TNFSF4 EBF2 PLPP3 STMN2 TRIM2 ZFP69 NLGN1 SRGAP1 GPR21 TMEM14A NCALD ABCA1 MAGOH SYT1 HNRNPU PDCD1LG2 NEUROD6 GPATCH2 GABRA4 LRRC4C ESM1 RANBP6 SMCO4 CECR2 MRPL44 PPP1R14C PUS3 CSMD3 SFT2D1 CHI3L1 FAM194C STON1-GTF2A1L RHBG RCBTB2 THEMIS CCDC102B SCRN2 NOSTRIN PTPRF AHCTF1 MOBP SIPA1L2 PPP1R1C FCRLB PDE4B SLC16A7 RIMS2 LDLRAD4 PGK2 ZNF691 NFIX SCHIP1 PPT1 BMP5 SOX6 CNOT7 FMO2 RUFY3 PRSS54 RPTN CATSPER4 PKLR RHOJ NUBPL ELF2 LCE3A RAET1G LCN2 COL9A1 AOAH SPIC CXCR4 TUSC3 FANCE SLC26A7 PTPRB SERPINB5 HSD17B2 AARS2 DSG1 DPH2 SAMD5 EDARADD ZNF202 DAP ZFHX3 DMP1 DHDDS POLR1A TREML1 CCR4 TFEC TTC29 PDRG1 PRR18 C3orf49 HIVEP3 MYO1H ANK2 DEFB132 AFG1L SPAG9 PNLDC1 LIPC SMG6 SERPINB13 PGC HHLA2 HDAC9 NKX2-6 PRDX5 RBIS TMOD4 ADAMTSL1 RAB3GAP2 DST CDHR3 MIX23 TMEM225 TNFSF15 STARD13 ATF3 CSNK1A1L ARL4D RASAL2 IBTK PNPLA1 EDN2 NTM PSD3 FGG BDH2 IPCEF1 PRICKLE4 S100A12 CCDC82 FOXP2 CSGALNACT1 IFITM10 IGFL1 CHRNA2 RNF43 NGLY1 ABCC12 KLHL31 CRBN SDAD1 C1orf198 CEP290 COL10A1 FRK RUSC2 SLC5A7 ZNRF1 EPB41L2 ZC3H4 CPS1 NPFFR2 TSC22D1 SCG5 ECM2 SEMA5B PRKAA2 CEP162 IGSF10 FYN ESR1 EHD1 G6PC2 LINGO1 METAP1D ERBB2 NKAIN2 GJD3 REN TSEN15 CCL16 MCTP1 ABRA ARID3C MAPRE3 THY1 SEL1L WFDC5 INSL6 EYA1 RAD51D SCPEP1 SMPDL3A CLEC14A GUCA2B ARMC5 TUFT1 ICA1L EPYC TIMP3 TGM2 CD200R1 PLS1 NELL2 ACVR1C FLVCR2 RUNX1 CAPN9 GOPC C4orf17 RPL27A CHRNA6 RPUSD4 SPINK1 CITED4 NREP AGXT2 SLC7A8 TP53I11 MEF2A RHBDF2 CEACAM20 ZNF366 ZPBP NDST3 HCRTR2 TSHZ2 SLC30A10 USH2A QRFP IRAG1 ARTN TRIQK TBPL1 KRT28 RGS7BP CNIH3 C1orf210 C1orf115 PPARD GRXCR2 LEKR1 NMNAT2 MAP1LC3C CELF1 ERG TM2D3 C4BPB PTPRR USP49 GLIPR1L1 PDE4DIP PATE3 PPIH PKHD1 GSTA3 KCNJ9 CDON CTNNA1 BTNL3 SLAIN1 NEMF DDR2 EXO5 KLF9 GPR87 ENPP2 MAP3K5 C2orf80 ZNF502 DEFA5 SDC2 HEY2 HAPLN2 LTN1 WIPF1 SLC35A3 PDE7B SCML4 DKK4 COLEC10 CXCR5 CPA4 PDIA6 CDKL4 PCDHA11 HAO1 MIA3 CD247 SLC7A2 NT5C1A FAR2 DNAJA2 SPATA7 POGZ RFT1 GNAT2 EPHB3 RAG1 ZNF684 SLC39A8 SAMD4A PPFIBP1 MRAS ATP2C2 CCR5 HDAC3 KCNQ4 MAML3 IL3 PTPN3 RASSF8 CDH26 PLPP5 LGALS16 RABGAP1L ERCC4 RTP2 LIMS1 GSS ADH1C BNIPL CPNE1 TREM2 SERPINA12 CLCA4 TRIM55 OC90 GOLGA7 IL15 ESAM PRDM14 OXR1 KLHL3 NOXRED1 PPP2R2B ARHGAP25 SMARCA2 WEE2 MTUS1 AMMECR1 SNTB1 UBE3A IL9 GPRIN3 SPTBN1 MRPS33 PCDH12 OPTC PPARG ADGRF5 ZNF350 MIXL1 DTNA LPP MMP27 MARK2 RBPJ SEPTIN9 SLC25A31 ATP6V0D2 SLC16A4 KRT77 PDZRN3 OOSP2 NOAZFP VWA5A PDZK1IP1 ASZ1 DSG3 CCL11 GJA10 ARHGEF33 PPP2R3A KLHL13 NPR1 SVBP EDEM3 GLRA2 PLCB4 RSAD1 ZBTB39 ESRRG IYD NFRKB DEFB134 PNISR HNF4G SHOC1 TRIP12 DUSP10 PABPC4 CCDC152 C1orf116 SCIN CNTD1 CEBPD RIMS3 MFSD2A RFPL4B HNRNPA0 SYT16 YIPF1 AFF3 APBA2 TFDP2 C22orf31 LTBP1 PAX5 G0S2 MYL1 WDR38 NFASC PPFIA2 TGIF1 TRAPPC3L PCDHB1 PLET1 TPM3 PDE1A MRPL13 GRAMD2B ANKRD46 KCNJ1 NOL4 COL14A1 DHRS9 OTUB1 MNDA YPEL2 MYCL SIM1 LMOD3 ANAPC1 OSBPL6 DIXDC1 KMO DNAAF11 SPG11 CFAP141 MASP1 LRRC66 CTNNA2 ADCY8 CMC1 CNST HES3 SHF SPECC1L LDAF1 DECR1 TAAR1 EPHA6 SYTL2 DEPTOR IGDCC3 RSPH4A RARB ADGRF1 RCL1 GCG CSDE1 AMOTL2 SH2D6 DLG2 KCNJ16 MLIP GRHL2 TEDDM1 KLHL6 PGCKA1 BEND4 KCTD1 FCRL2 ETS1 MDGA2 RCAN3 CD52 IL1A GRAMD1C DOCK10 SCP2 TFB1M SLC22A2 TLR3 HEYL OOSP1 PROK1 RNF220 NOX5 BDH1 HHAT MCC MCM3 HPGDS CD86 CSTL1 PWWP3B TMEM71 EMCN MRPS28 SF3B5 CA13 TENM2 LRP1B WWTR1 ABTB2 MAP7 FKBP5 PI4KB ANGPT1 GFUS GPR88 RNF122 TRIM69 HINT1 GDAP1 CCDC80 ZMAT3 TRAF3IP3 RGS1 IL22RA2 PBXIP1 APOBEC4 DHX8 MICAL3 SMAD3 IFI16 DIRAS2 ORC1 SCOC AHSG ERMAP STEAP4 PAQR8 MAP3K7CL VOPP1 SLC9A2 RASA1 TMEM9 SLC1A2 ABCC9 SULT1C4 AMPD1 TEX15 SLC38A9 KLHL38 FTCDNL1 CA1 TOR3A PHF3 CCDC196 SMAD7 KLK4 NOG USP24 FBRS SH2D2A PLPPR1 CAP1 ROBO1 GCM1 GABRG2 NEDD4L ADAMTS8 TNIK CTPS1 RHAG SLC24A2 GNAI3 FABP5 DPY30 EYS MEP1A PCDHB9 GALNT5 SPATA4 BIRC3 SLC45A4 BEST1 SGK3 GRAP2 RGSL1 SPDEF ATP2B4 PATE4 RAB30 LRFN3 STX5 APOBEC2 GPR37L1 TJAP1 GREM2 STK17A MMP26 KHDC1 TRPM3 KCNA2 LRRC63 PRR16 SNAI2 HAUS5 ALDH9A1 GIMAP2 DLG1 ERI1 PRKCE ANKRD28 TRIM67 P2RY12 FOXP1 ABCA12 ATXN7L1 CEACAM1 TXNDC2 REP15 TNFRSF11B KCNH1 IQGAP3 SLMAP CASQ1 CD36 CATSPERB HOXD10 DMRTB1 C6orf163 TNFSF10 TNFAIP8 VGLL4 CABLES1 NRCAM PLEKHA5 SCAPER UBL3 EIF4G3 CTSW STIL AXDND1 SLC8A3 TNR STX7 KLHDC10 BHMT HTR2B NTPCR ABCB5 CPSF2 NMNAT3 HSD11B1 LGR6 CAPS2 ABL2 EPHX1 FBXW2 ABLIM3 CCSER1 CACNG7 SLA NHSL1 PATE2 RERE CLEC6A C6orf58 KLHL32 THEM4 TREH TPP2 MB21D2 GRK1 ERCC8 TTC39B ANO6 ANKS1B TP63 PAK6 EVX1 CRIP3 ACTR3C PACC1 PHLDB2 DEFB135 SLC8A1 RNASEL CFAP65 SACS NRXN1 ADAMDEC1 NRG1 CFAP45 STC1 CDH18 CCR6 GPRC6A CEMIP ABCD2 CDX2 PIK3C2B ACRV1 KRT78 ZNF880 FBXO8 C14orf93 CCDC134 DCHS2 SMIM35 SFTPB STX19 PRRC2B ARL14EP GPATCH8 CRIPT ADGRF4 CRYGS RRP15 NHLH2 TMCC1 GBA3 GPR63 CCER1 GLO1 DDI2 TNIP3 LHX6 RGS3 DYRK3 GOLT1A SGMS2 IER5 FBXO5 DLC1 SPINT3 RAX FGF14 PCDHGA2 LMO2 RUNX1T1 ANAPC10 SCTR SEMA3C BOLL TRAK1 KIF5C SPATA13 GBP1 PBX1 SNAPIN ATP2C1 SLAMF9 JMJD1C FRMD3 PI15 SMIM18 TUBE1 TGFB2 FGF1 S100A9 ECSCR COL9A2 CHN1 NAT1 FMN1 DENR TPBG SEMG1 TECTA NR5A2 ADGRL2 RORC RBM43 TAAR9 KLHL20 RGS7 ADORA3 SEMA3E BCL2L13 CEP85 TIGD2 GABRR3 PLXNA2 MCTP2 HS2ST1 ARHGEF3 GCNT1 THBS1 TRIT1 GPR183 DDX19A LZTFL1 SMAP2 HS3ST5 AURKA MCMDC2 MID1 UBE4A GJA1 SIDT1 SSR2 EIF3H CCR9 TRPC7 CORIN LRRN3 PTPRE CDC42EP4 VSIG8 CRH ABCA10 AMIGO2 PRR9 ZFP69B KIAA1217
Column: hcg-12-e002353-s006.xlsx-mTHP-1-LPS_Prom-Distal-RefSeq_Name

Paper: PMC8104016 (part 2 of 2)
